Paper: PMC9797535
Gene lists read by software from the paper's tables and supplementary files (Rummagene). Names were converted to human gene symbols, whatever the organism studied; row order is not kept.

Column: Table_1.docx-0-h-Primer
Caption: control group and calculated using the ΔΔCT method. The primer sequences are shown in **Table S1**  Click here for additional data file
Genes (5): AKT1, CASP3, IL6, MAPK1, MAPK3
